Paper: PMC3119024
Source: Rummagene, which extracts columns of genes from supplementary tables. Genes are given as human symbols even where the study used another organism, and not in the table's order.

Column: v1.xml-Table_2-Unnamed_0
Genes (10): ATP1B1, KCNE1, KCNH2, KCNJ2, KCNQ1, LITAF, NOS1AP, PLN, RNF207, SCN5A
